Paper: PMC5063428
Gene lists read by software from the paper's tables and supplementary files (Rummagene). Names were converted to human gene symbols, whatever the organism studied; row order is not kept.

Column: pone.0164706.s014.docx-0-Gene
Caption: showed a significant increase (MFN2, TFAM, ETFDH, FIS1, MFN1; Fig 7, Table 4 and **S8 Table**)  Summarizes all gene expression data from the Q-PCR study.(DOCX)  Click here for additional data file
Genes (11): FIS1 PPARGC1A TFAM LDB3 ETFB OPA1 SDC1 MFN1 MFN2 DNM1L ETFDH
